Gene lists read by software from the paper's tables and supplementary files (Rummagene). Names were converted to human gene symbols, whatever the organism studied; row order is not kept.

Genes (24): IRF9 IFIT1 XAF1 ISG15 IFIT3 IRF7 RSAD2 IFITM1 TRAF1 IFIT2 MX1 IRF1 OAS2 JUNB HERC5 ATF3 CXCL11 CXCL10 HERC6 IL6 EGR1 USP18 CCL20 IL1B
Column: mBio.00952-17.nxml--Category_and
Caption: in hBMECs compared to responses in mock-infected hBMECs. Selected, transcriptional changes are presented in **Table 1**  Global transcriptional responses of ZIKV-infected hBMECs12 hpiInterferonsIFN-βIFN-λ1IFN-λ2IFN-λ3ISGsIFIT1IFIT2IFIT3IFITM1MX1OAS2RSAD2aISG15 and relatedISG15HERC5HERC6USP18USP41IRFsIRF1IRF7IRF9Transcription factorsATF3EGR1TRAF1JUNBApoptosis regulatory factorsBIRC3 IAP2XAF1PermeabilityRnd1ARHGAP26 RhoActChemokines and relatedCCL5/RANTESCXCL10CXCL11CCL20IL-1IL-6

Paper: PMC5513708
